Paper: PMC8566343
Gene lists read by software from the paper's tables and supplementary files (Rummagene). Names were converted to human gene symbols, whatever the organism studied; row order is not kept.

Column: Table_2.xlsx-L30wvsL20w-Gene_name
Caption: ratio ≤ 1/1.5 were identified in the liver of peak-laying hens (Figure 4B and **Supplementary Table 2**)  Click here for additional data file
Genes (155): ADPRS, SARDH, TXNRD2, BPNT1, IDH2, GOT2, LMAN1, DHTKD1, IDI1, CNDP2, PSAT1, ATP5PD, ACLY, NIT1, SOD2, KYAT3, BPHL, OGDH, L2HGDH, DHX29, GEMIN5, ACSM3, MICU1, TRNT1, SEC31B, STK4, BHMT, CAT, ALDH9A1, NDUFA10, ALDH1L2, CCT2, DLD, RRBP1, ECI2, HARS1, IARS2, CARS2, CLTC, AKR7A2, SCP2, FGB, ACACA, ABAT, HSPE1, HAAO, P4HB, ERP44, AK3, HEBP1, ATP5PB, ECH1, AHCY, PDHA1, CCDC102B, GNMT, NADK2, COL6A2, PITRM1, MSRA, CMBL, ACADL, TPI1, FABP3, ETFDH, ECI1, FTH1, PDP1, RANBP10, HP1BP3, COX4I1, THNSL1, MYH10, ALDH7A1, COX17, COPB1, MRPL10, ACTR2, HSPD1, DHRS4, HDHD5, CRYZ, FTCD, LAP3, RNASEL, PCCA, ACSS2, NUBPL, ANO1, RPS8, ALDH1A1, NDUFB3, RPIA, MDH2, ACOX1, PTGR1, CMPK2, GCDH, PPA2, HPGDS, SULT1C4, UQCRB, ATIC, ACADSB, APOB, ACO1, MTHFD1, RIDA, COQ8A, RPS23, HSDL2, PDHX, FBP1, ALB, CLTCL1, SCCPDH, ACAA2, ACAA1, MGST1, GBP7, AADAT, PTPN11, UQCRC1, GSTK1, ALDH2, GCAT, FADS2, HSD17B4, DNTTIP2, GANC, SET, BCKDHB, EHHADH, GLUD1, LRPPRC, HADHA, DBI, HADH, ACSF2, CRAT, AASS, OXCT1, QDPR, CHDH, GBE1, CROT, SERHL2, STT3B, ACAD9, PGM3, ACAD11, VWA8, TMLHE, COMTD1, AK4

Column: Table_4.xlsx-DPAc_vs_DEPs-Gene_name
Caption: into nine groups according to their expression levels and acetylation levels (Figure 8A and **Supplementary Tables 4**)  Click here for additional data file
Genes (1149): CTSB, ADH1A, LRRC7, NDUFA12, EME2, RPS2, UBXN2B, PYCR1, GATB, PSMA4, HP1BP3, CPOX, NCBP2, MSN, SLC16A1, MGST1, MRPL1, ACTR1A, LCP1, MRPL10, PSMA2, PRPS2, TOM1L2, RPE, GALK2, SLC25A24, SCP2, CAPZA1, NAA50, HNRNPA2B1, IARS2, C8orf48, LDHB, GSTO1, ELOC, ALDH4A1, SQOR, SAMM50, TALDO1, PSMC5, MRPS5, GART, PPFIBP2, HMOX1, GAPDH, RPL19, CYB5R2, EHD3, STT3A, RRBP1, MYH9, AMACR, NADK2, OXCT1, ALDH3A2, ALDH1L2, ARPC1B, AUH, RAN, ATP5F1C, DPYS, MCCC2, PSMA3, DHFR, SRSF7, VCL, CCP110, L2HGDH, HPS5, UQCRC2, HNRNPAB, EPCAM, DAP3, PGM2, ASH2L, ADH5, ACSS2, TRMT10C, BAIAP2, GRK5, SARDH, PTDSS1, TRIM25, PSMG3, GCAT, FH, REXO2, NDUFA5, NCOA2, ABHD11, BDH2, ATAD3A, PRKAA1, ESF1, MRPL46, ALDH1A1, PPP1CC, ARID3A, MRPS23, ATIC, NME2, PTRH2, CKB, LRP1, GAMT, ACO2, GLO1, LBR, HSPA4, FABP1, DAP, KEL, LDHD, LYPLA1, MRPL22, ADHFE1, CRYL1, NKRF, CALR, OLA1, ART1, CCT2, SPTBN1, PDIA5, TINAGL1, MED1, NDUFA9, STK4, SLCO1A2, NECAP1, UBE2L3, SORD, SNRPB2, MATR3, ARF6, PEX1, OXNAD1, DCTN1, SFPQ, TMT1A, MED13L, EIF3A, COL6A2, MMAB, NQO1, FAH, CCZ1, TKT, FADS2, LACTB, FBP1, AGL, GOT1, ACP1, PPM1B, EEF2, API5, IMPDH2, ETNPPL, SNX1, NFS1, AS3MT, IVD, SLC25A22, AK3, CECR2, MT-ATP6, STIP1, CAP1, RPL3, YWHAQ, PYGL, IL4I1, GANC, ACSM3, RPS19, STK25, COX7A2L, CAPNS2, RAB5A, NIPSNAP2, DCTN5, LRPPRC, GDI2, HCLS1, PDXK, GUF1, HACD2, RPL36A, SEC31B, HADH, PDP1, RDH16, HNRNPK, EIF5B, PHYH, MCCC1, ALB, DHTKD1, POLG2, RPL21, TSLIG3B, NBAS, MRPS27, RNPEP, COX5A, HSPG2, CMPK2, SLC25A25, FABP3, ASPA, SIRT3, HOGA1, CBR1, ACAT1, MTARC1, PHGDH, PSPC1, NDUFB6, RPL27, CDK13, EIF4A2, HSD3B7, SKP1, COX4I1, ARPC1A, DDX39B, ALDOB, GTF2E1, SKIC2, SIRT4, IBA57, HAAO, PSMD5, NDUFA2, RMDN1, DNAJA2, NARS1, RPS17, IDI1, AP2A2, HSPA9, COCH, PIP4K2A, NUDT5, PPIB, HIVEP3, SEPTIN10, RAC3, MYH11, HSPD1, CREBL2, CYFIP1, DDX6, TRMT61A, DAO, TOMM70, FARSB, PTPN11, ACOT8, RPS8, RBM15, PPID, CRYZ, SEPTIN11, RARS2, PHKB, CNDP2, DNASE2, BRPF1, HMGCL, DMAC2L, U2SURP, TRNT1, ATXN7L1, DRG1, MYO1C, CAND2, OSBPL5, WDR1, DLAT, SNRNP200, PFN2, NDUFA8, HDLBP, GGT5, RIDA, TPT1, HPD, PACRGL, FKBP3, LAP3, SERHL2, LACTB2, GBP7, ARHGDIA, GPHN, GLRX, HADHA, CARD8, CLUH, CRAT, FAM120A, KANSL1L, ATP5PF, ATP6V1B2, CSRP1, UBE2N, PON2, GPT2, SLC25A6, NCOR2, RPS7, SEC31A, FDPS, PCCA, YTHDC1, AMDHD1, LGALS3, AARS1, ACAD9, MDH2, CFL2, NUDT19, SPCS2, USP7, PTCD3, BAZ1B, NDUFS1, NDUFB9, AKR1A1, DHX29, DDX1, CBS, SLC12A4, DPP9, RPS10, TRMT61B, GSTK1, HSP90B1, TP53I3, ATP5F1B, YEATS4, GGACT, ME1, NUP93, HSPA1A, TKFC, AARS2, HNMT, SMAD3, KMO, PDIA3, SLC25A4, MTHFS, SDHA, ZFR, HDHD5, PMM2, ATP5PO, HSPA5, PSMA5, LANCL1, PAPSS2, NPEPPS, ANKFY1, PTBP1, MRPL58, CA2, SERPINH1, FERMT2, MRPS9, HARS2, CYB5A, ATP6V1E1, TXN, NAMPT, ETFDH, ACAD10, MRPL37, COPG1, AADAT, SMARCC2, KRT18, GNMT, AK2, NOLC1, COXFA4, ERP44, RBM6, MPST, THUMPD3, TUFM, HMGCS1, ECHDC2, SPTAN1, NDUFB8, DECR1, PDIA6, SULT6B1, PTGR1, ACSBG2, ANXA5, ALDH8A1, UGP2, RMDN2, SMU1, PTPA, DIABLO, HDGF, ZRANB2, LARS1, FTCD, MAT1A, PAICS, TMLHE, HBA1, RPIA, HIBADH, COL12A1, SFXN2, BCKDHB, ACAA2, SPART, ITPA, HSPA4L, FDX1, VPS4A, TCP1, GPS1, PFKL, KMT5B, CTSC, PCK2, RPS25, FAAH, RPL9, CNKSR2, CXXC5, ORC2, THUMPD2, NDUFB3, INVS, CTSV, DHRS7, MRPL48, H6PD, HSD17B11, ENDOG, THYN1, CREBBP, KYAT3, TST, SULT1C4, HEBP1, FLNB, NDUFAF7, HNRNPR, SUSD5, RPS4X, ARHGAP5, IDH1, LMNB2, PLPBP, OTC, XPO1, IDH3B, PBLD, TSN, CBR4, DEAF1, CCT5, ETFRF1, ASS1, EIF2B5, UBE2V2, RPS3, NIT1, NLN, NDUFV2, ACSF2, NIF3L1, SP3, SMPX, SLC4A1, AP2M1, ARHGDIB, PGM1, COQ4, ECI1, RPL36, GSS, YWHAG, RPS3A, EIF2S3, GSN, SYNE2, CPT1A, ABAT, LONP1, H3-3B, PSMD6, HKDC1, EIF2B3, CAPN1, ELMO1, ECHS1, BLMH, MRPL12, RPL15, PDHB, LECT2, ATP5MJ, NOL6, PAFAH1B1, NDUFA10, SLC25A5, UROC1, MSRA, DBI, HNRNPH3, P4HB, UQCRH, PAFAH2, ACTB, BCKDHA, PARS2, VPS35, SFXN1, CLTCL1, ACADL, OGDH, SEPTIN8, PPIA, TMSB15B, YWHAZ, ALDH2, RAB3IP, RPS6KA5, UQCRC1, ACTR2, DBT, ACOT4, IDH2, PGAM1, HARS1, NLRX1, ZNF148, ILK, XPNPEP3, RPN1, C5, CHDH, RPL30, LMAN1, MIF, ACOX1, SLTM, ACSM5, YWHAE, SDR16C5, CEPT1, RHOA, ECT2, AHCY, ZNF143, CCT3, FMO3, TPD52L2, PPM1G, PCID2, GLDC, PAH, ABCA9, GET1, CYCS, SSBP1, NUBPL, DDX59, PCBD1, SPR, SULT1B1, PDIA4, PEBP1, GCSH, LYRM4, PDS5B, ACSL1, ATP5MF, PDHA1, AGPAT3, PLXNB2, RPL10A, ATP5MG, MRPS2, PARK7, NDUFAF6, DCPS, ACSS3, PHF2, MED12, PSMD1, COL6A3, HGD, DLST, RPL31, SLIRP, PSAT1, DARS1, HBB, NNT, LMAN2, DNTTIP2, TIMM44, CCT8, MRPL38, NEK7, RANBP10, SERBP1, COQ7, HIBCH, JADE2, HNRNPA3, NANS, SOD2, ATP1A1, ING5, CAMK2A, PDE4D, NUDT16L1, AGPAT2, QDPR, EIF3L, RPL8, MOV10, ALDH6A1, THOP1, GALM, NUDT13, TXNRD2, C3, APOA1, STAG2, PPA1, ACSF3, NMRAL1, IDE, DPYSL2, BPNT1, SLC25A42, ERCC4, MPHOSPH6, COX7C, RPS23, ZNF644, SPSB1, SERP1, NDUFS3, ALDH7A1, MRPS22, PITPNB, GFM2, ZNF706, RCC1, CHCHD4, GLUD1, EPHX1, SEC24A, KAT7, UQCRB, LSM5, KAT6A, MRPS31, SET, COPB1, EPRS1, HPGDS, SEPTIN6, STT3B, ECI2, NKTR, USP5, DHX15, MYH10, CS, PPCS, ACTN4, PHB1, TRIM33, SAFB, DKC1, GRPEL1, ASPG, IQGAP2, ETFA, ERP29, CRIP2, CYP2U1, ACO1, COX17, PGD, AGMAT, TBC1D9B, OXSM, COPA, HNF4G, ING4, ECHDC1, ENO1, SORCS3, FAT1, AIMP1, RBKS, HSCB, NDUFS6, DDX5, RBBP5, MMUT, MYL12B, RFC2, MCEE, MGST3, CCDC102B, ACTR3, PITRM1, AP1B1, SLC35D1, ACAT2, CYP3A5, RGN, PHB2, NUCLEOLIN, HIGD1A, ARPC4, BSG, GLUL, MAOA, HSD17B10, NDUFA13, ALDH9A1, SLC25A20, PPAT, FAHD1, PRORP, BRF2, ESD, EHHADH, NUCKS1, RAB22A, FARS2, RHOT1, BHMT, GSR, HNRNPM, PRDX6, SRP68, STAT5B, ACP6, MAP3K19, NUP50, CNBP, TPI1, THNSL1, D2HGDH, SNX6, ATP5PB, COPB2, PMPCA, HDDC3, MLLT1, MRPS25, PRDX3, HSD17B4, RPSA, MT-ND5, KNG1, FBXO22, CYB5R3, PLEKHA7, VDAC1, STAT1, AASS, KNDC1, RPN2, H2AZ1, UBE2V1, LMF2, CDC5L, GRHPR, MRPL18, GCLC, SH3BGRL, SEC23A, CARS2, RPS27A, POR, PLS3, UGDH, SCRN3, SPOUT1, SMC3, CASP3, AKR1D1, CYP27A1, PRKAR1A, ANXA6, GBE1, AP1M1, MCUR1, RPL27A, ANXA2, HNRNPL, ANO1, OASL, NONO, PTGR3, ARPC3, MGAT2, AGXT2, DHRS4, ACAD8, AFF2, RAB5C, RFC4, CIRBP, LRBA, NUP98, SUGCT, MTIF3, NUDT7, ABCE1, HNRNPH2, GTPBP10, PLEK, MRPS7, NIT2, SUCLG2, NME4, KIAA0408, UBA52, RPS24, RAB5B, TRAP1, DSTN, FGG, ACSL5, DNAJB11, PC, HSD17B12, EP300, CUL3, PCBD2, NCF1, CTH, CAPZB, RPLP0, PSMA6, GYS2, MRPL45, SUPV3L1, HYOU1, RPL24, COX6A1, PNPT1, G3BP1, CA5A, MTHFD1L, FECH, NPM1, SLC27A2, KARS1, ACOX2, NPR3, CTTN, HNRNPA1, CLYBL, PAXIP1, IL18, GSTZ1, INTS7, RPL7, RPS15, ADH1C, TOP2B, ADSL, MRPL39, DDC, SPG7, TMEM70, ALDH5A1, NARS2, GFM1, TBCA, PECR, AQP3, EXO1, UQCR11, MAGOH, TEF, VTN, ADSS1, PLA2G4A, AP3M1, SLC25A11, CLTC, DTWD1, ECHDC3, HAGH, ACACA, RPL11, GCDH, DLD, DMGDH, PABPC1, BBOX1, ACAA1, UQCRFS1, SEPTIN7, JADE3, SHMT1, FASTKD4, MTTP, ADA, IDH3A, ZNF598, HSPA8, ADPRS, DCBLD1, ACOT11, SIRT5, RPS20, ANK3, ISCU, FAM162A, MARCO, MRPL21, SF3A2, ECH1, SOD1, VDAC2, PCBP2, ARHGAP35, RRP12, IMMT, RPL7A, HAO2, DNAJA3, TADA3, CDK9, TPM3, ANXA7, MCRS1, OARD1, PGAM5, RACK1, NDUFV3, KMT2D, GSPT1, MICU1, FN3K, UBE2D2, PACSIN2, MDH1, BPHL, DNM1L, MRPL3, PKM, XDH, ACADS, AFG3L2, SSR2, GTSE1, SRSF1, COMTD1, EIF3B, CTSD, RTN4IP1, ATP5PD, PSMC3, LARS2, CTNNA1, UGT1A1, NCKAP1L, GMPPB, SDHB, RNASEL, PGM3, RNLS, ACAD11, FAM185A, XPNPEP1, ACTN1, OPA1, SLC25A3, FBXO6, MTHFD1, PSMD7, CMAS, ASNS, EVC2, EIF4G1, CEBPZ, THOC5, HYPK, MLYCD, NPEPL1, GPI, ASMTL, PSMB3, HMGCS2, SLC25A13, LMNA, A2M, COX7B, RPL28, VAPA, DYNC1H1, UQCR10, RPS21, PAPOLA, FTH1, NDUFV1, CAT, HAO1, UPB1, MIPEP, ATP5IF1, NT5C2, F2, ACADSB, PDHX, AHCYL1, GPAM, BCS1L, NUP153, MRPL19, CISD1, PRDX1, RAB18, ATP5F1D, HMGB1, CROT, SRP9, ALDH18A1, MYO5A, ARCN1, FKBP4, H2AZ2, SCCPDH, CPT2, TOE1, PCYT2, ALG5, RPL6, SELENBP1, RPL10, SSB, GGA1, RARS1, PREP, PARP3, DDT, LTA4H, CORO1C, ACLY, HACL1, ADK, CYP4V2, HNRNPU, PPIF, HSDL2, PDK3, BBOF1, GATM, ALPL, AMT, CCT6A, ABCD3, NUDT21, GOT2, PTGES3, DARS2, SRSF6, MTCH2, COQ8A, RPS12, GNPNAT1, AK4, NT5DC2, ABCB7, ACOT13, PRPF40A, SPCS3, PSMA1, PPA2, HINT3, FASN, VWA8, BCL9L, EIF3E, EIF5, CRKL, LYPLAL1, APOB, UMPS, PGRMC1, HMGB3, LDHA, MECR, EEF1A1, NAT10, GNE, PCCB, PFKP, SUCLG1, MRPS35, RSF1, RPL35A, MRPS34, HSP90AA1, IARS1, SLC25A21, RPS16, YARS1, XYLB, PARP1, FDXR, CFH, JCAD, NUP205, CANX, ATP2A2, COPE, PTRHD1, COQ3, GEMIN5, CCT7, PSMD12, FGB, TRRAP, AKR7A2, ARPC2, KDM6A, RTCB, LASP1, HSPE1, RAB1B, RAB10, CMBL

Column: Table_1.xlsx-L30wvsL20w-Gene_name
Caption: identified in livers of peak-laying hens compared with the pre-laying hens (Figure 1B and **Supplementary Table 1**)  Click here for additional data file
Genes (442): KRT18, MCOLN2, CST7, MTHFD1L, IGFBP4, EIF2AK2, TUBA3E, SDC2, GLA, MOCOS, SLC41A3, SPATA13, PAICS, PDK4, RDH10, RAD23B, CRIP1, SCCPDH, APOA1, PCCB, TXNL4A, RPL4, ETNK2, ASIC1, C1R, RPS2, KCTD14, OGN, SORD, VTA1, CPAP, TMEM106B, ETNPPL, DQX1, F9, HSD17B12, RPL23, PTGFRN, MGST1, MST1, FUCA2, NMRK1, PAQR7, HMOX2, SULT1C4, TTPA, MTDH, UCHL1, GATM, GDPD5, EPHX1, ERO1A, OTOF, TTC32, EBAG9, LDHA, ECI2, ELOVL2, RPL36A, GALE, PRELP, ADA, EWSR1, TM4SF4, NCOR2, SOAT1, FDPS, RPL13, FABP3, ACO1, MIPEP, HIP1R, SDR16C5, DNTTIP2, PTER, TMBIM6, NGLY1, TPM1, TCF25, BCO1, GFRA3, SELENOK, BSG, CBS, TLCD4, RDH16, GCAT, VBP1, THBD, NBEA, VWA8, TXNDC11, FAHD1, TMCO1, GFM2, IDH2, SEMA4B, APOB, CYP3A5, TRANK1, PLBD2, FBLN5, NOA1, BNIP3, PSAT1, BCL2L14, CNGB3, TRIM2, ACSM5, TRAP1, MYO1B, GCLC, TJP3, HAL, RPS24, PM20D1, CALD1, MTHFR, RANBP1, EIF2AK3, PPTC7, RMDN1, CTH, MYD88, DIP2C, POR, TMT1A, TPT1, SLC16A1, BPHL, SIGMAR1, UGT1A1, LSS, AFDN, KDSR, NDUFAB1, ALG5, SLC51A, NMRAL1, ANPEP, RPS8, ERP29, RPL19, FBN1, ITGB5, RTN4IP1, ACACA, LDHD, FABP1, BCL6, LMCD1, RPL36, LAP3, ACSL1, PPAT, RPL34, CYP4V2, ETFDH, CIAPIN1, PRXL2A, TMEM161A, ATP1B1, SLC51B, SORT1, PTMA, COL14A1, SLC43A2, SULT1E1, NT5DC2, CRIP2, DLG3, RAB10, LMAN1, FADS1, AACS, TMEM214, SULT1B1, UGT2A1, FTCD, RPL24, RFK, AFG1L, SEC61A1, STON2, GUSB, DAGLA, ZP3, MICU2, PDPR, RPN1, TGM4, LYVE1, IDI1, RPL27A, SRPRB, FMO3, MAPK11, DNAJC3, SDSL, DLAT, GPX3, GC, CLTB, IL18, MOGAT1, EIF4ENIF1, GART, HRG, ARSD, SCO1, RPS23, ALAS1, CHTOP, FAM185A, KIAA0319L, BID, ISCU, UROC1, TIMCC, ZP1, RPL14, PCK1, CYP2D6, RPL32, CA4, LRRC59, GDI2, TXNDC12, CHIA, CREB1, RPL21, CORO2A, NAAA, TPM2, AGXT, DHCR24, SUCLA2, ALDH9A1, PLIN2, ABAT, AGMO, RPL37A, C1QB, IFIH1, MGAT2, EPHX2, TMOD2, SLC25A24, GTF2H1, CYP51A1, USP30, GGH, PFKFB3, NHLRC1, NPC2, SEPTIN5, SPTBN5, SLC2A5, COA7, KYNU, SLC25A12, PGRMC1, RPS4X, SLC25A25, FAM20A, PON2, ANO4, DHCR7, ABHD12B, STAT1, WDR7, RPL10A, HSPA9, RPL8, IRF6, PIGR, COX20, ABCA8, CAT, ATP1A1, PLVAP, COCH, TBL2, C19orf25, ALB, GATB, ATP6V0E1, DPP4, PSPH, HSD17B7, MTTP, AASS, NUDT15, GPX1, NDUFAF7, PACSIN1, FGGY, RSBN1, SERPINF1, ZNFX1, CMBL, SARNP, NCEH1, HSPD1, RPL28, RPL3, MLEC, COMTD1, DNAH8, ACP5, ASB5, MXRA7, LCAT, APOC3, EEA1, CMPK2, BAIAP2, DHFR, HSD17B11, RPL7, COLEC12, F10, GPD2, GLDC, PYCR1, VWA1, NSDHL, SSR3, PLIN4, CETP, ZNF592, PPP1R3B, HAAO, GGACT, SRPRA, SDF2L1, ALG12, PFDN2, RPL27, ARSB, ACMSD, CAST, RPL7A, HIGD1A, FBN2, BCKDHB, CA5A, NDUFB8, ACSS3, ME1, RPL15, SQLE, STT3A, AHSG, ERH, REEP6, FOXA1, FDX1, MSMO1, ACSS2, ALDH6A1, FADS2, ALDH18A1, IDH3A, TPM4, VTN, AGPAT2, RPS6, DMGDH, KDM5B, SEC61B, TTC1, GSTO1, TSPAN13, MYH11, MIEN1, TM6SF2, COX5A, PC, DDC, SARM1, SSBP1, PEMT, GRPEL1, CASP6, PARP14, NHERF1, PHOSPHO1, SEC11A, LXN, PISD, FDFT1, ANO1, TPM3, GOT2, CDK2, RPS16, GIPC3, MYL4, FETUB, ACSBG2, ACSF2, PRR15L, RPL6, IFITM3, NEO1, PAPSS2, ABHD2, MIF, RPL35A, RPL18A, GBE1, HOGA1, TF, ZNF608, ALDH1L2, DBI, KCTD6, MELTF, ITPR3, GCHFR, SEC24D, RAB3IP, MOCS2, RGN, FKBP11, ARL6, SYPL1, PANK1, SELENOT, GSTZ1, SUMO3, MAP7D1, NDUFB10, BASP1, CYP4A22, PGK1, CRLF3, COX17, ADD3, CHST4, PRPS2

Column: Table_5.xlsx-s_upvsp_not-Gene_name
Caption: according to their expression levels and acetylation levels (Figure 8A and Supplementary Tables 4, **5**)  Click here for additional data file
Genes (24): GSTK1, ACOX1, SERHL2, ALDH1A1, P4HB, ACAD11, HP1BP3, ACAA1, OGDH, CNDP2, CRAT, OXCT1, TMLHE, DHX29, CHDH, EHHADH, HSD17B4, SCP2, ACAD9, CROT, FGB, ACTR2, GBP7, COL6A2

Column: Table_5.xlsx-s_upvsp_down-Gene_name
Caption: according to their expression levels and acetylation levels (Figure 8A and Supplementary Tables 4, **5**)  Click here for additional data file
Genes (7): ACSS2, ACSF2, CMBL, DNTTIP2, HSPD1, ECI2, CMPK2

Column: Table_5.xlsx-s_downvsp_up-Gene_name
Caption: according to their expression levels and acetylation levels (Figure 8A and Supplementary Tables 4, **5**)  Click here for additional data file
Genes (25): MGST1, ALDH9A1, CAT, ALB, LMAN1, RPS23, FABP3, ETFDH, RPS8, PSAT1, ABAT, GCAT, GOT2, IDI1, BCKDHB, ACO1, FTCD, SCCPDH, ANO1, ACACA, AASS, APOB, IDH2, FADS2, HAAO

Column: Table_5.xlsx-s_downvsp_not-Gene_name
Caption: according to their expression levels and acetylation levels (Figure 8A and Supplementary Tables 4, **5**)  Click here for additional data file
Genes (93): ACADL, KYAT3, ECI1, THNSL1, DHTKD1, GNMT, ECH1, PTGR1, STK4, PCCA, ACLY, AKR7A2, NDUFB3, IARS2, HSPE1, BHMT, HSDL2, PDHA1, NIT1, CRAT, TPI1, SEC31B, ALDH2, AADAT, NDUFA10, ACADSB, DLD, SET, AHCY, MDH2, PGM3, L2HGDH, ATIC, PPA2, HDHD5, STT3B, AK4, GCDH, RIDA, MSRA, CLTCL1, HADHA, COQ8A, ERP44, FTH1, UQCRC1, ETFDH, MICU1, CARS2, ADPRS, TXNRD2, CRYZ, GSTK1, QDPR, AK3, SOD2, HARS1, ALDH7A1, RNASEL, HEBP1, ACSM3, SARDH, PITRM1, RANBP10, MYH10, FBP1, NUBPL, LRPPRC, MRPL10, ATP5PD, UQCRB, GLUD1, HADH, RRBP1, PDHX, CCDC102B, PDP1, NADK2, TRNT1, CCT2, ATP5PB, RPIA, BPNT1, PTPN11, GANC, HPGDS, COX4I1, MTHFD1, DHRS4, CLTC, ACAA2, COPB1, GEMIN5

Column: Table_5.xlsx-s_downvsp_down-Gene_name
Caption: according to their expression levels and acetylation levels (Figure 8A and Supplementary Tables 4, **5**)  Click here for additional data file
Genes (10): GBE1, COX17, ACSS2, HSPD1, VWA8, COMTD1, ALDH1L2, LAP3, ACSF2, BPHL

Column: Table_5.xlsx-s_notvsp_up-Gene_name
Caption: according to their expression levels and acetylation levels (Figure 8A and Supplementary Tables 4, **5**)  Click here for additional data file
Genes (61): ACACA, ACO1, SDR16C5, PAICS, RDH16, MGAT2, PON2, STT3A, GSTZ1, RPS16, ERP29, FTCD, RAB10, CBS, RPL27A, ALDH9A1, IDH2, CAT, ETFDH, RPS8, HOGA1, ADA, UROC1, POR, PGRMC1, AGPAT2, AASS, PRPS2, MGST1, RPS23, LMAN1, DBI, CYP3A5, SORD, KRT18, ABAT, GCAT, RPL15, RPL35A, RPL19, GOT2, PPAT, RPN1, RPL8, HAAO, RPS2, TMT1A, HSD17B12, SCCPDH, PSAT1, ALB, RPL24, ALDH6A1, BCKDHB, FMO3, ACSM5, DHFR, SULT1C4, APOB, RPL10A, HSD17B11

Column: Table_5.xlsx-s_notvsp_not-Gene_name
Caption: according to their expression levels and acetylation levels (Figure 8A and Supplementary Tables 4, **5**)  Click here for additional data file
Genes (562): CRAT, USP7, SLC35D1, EHD3, ADK, NUP50, MRPS27, AP3M1, ATP5F1D, PIP4K2A, DCPS, COXFA4, SH3BGRL, MED12, RPS21, YEATS4, STAG2, DPYSL2, AK2, A2M, COQ3, SULT6B1, IARS2, NIPSNAP2, FLNB, HGD, ADHFE1, UBE2L3, LYPLA1, RBKS, ADSS1, MGST3, GLUD1, CCT6A, RAB5C, RPS3, DDX39B, AKR7A2, NDUFV2, TRRAP, LANCL1, TMLHE, GALK2, SEC31B, IMMT, NPEPPS, AUH, H3-3B, PCCA, LONP1, NDUFV3, VAPA, PPA1, UGDH, ALDH7A1, ACAA1, NDUFA13, RBM15, TINAGL1, MAOA, SET, AFG3L2, SYNE2, LCP1, HNRNPL, NME4, CNDP2, H2AZ2, ACADSB, THOC5, IDE, MYH9, HSD17B4, AGMAT, ARCN1, ALDH5A1, DDX5, ABCA9, HP1BP3, MCCC1, HACL1, RPS7, ACAD10, PTPA, DCTN5, NQO1, CARS2, COX7B, GTF2E1, FAM162A, TUFM, ADPRS, MPST, MRPL19, GAPDH, MRPL22, NADK2, SRSF6, FABP1, SPR, EPRS1, ARPC4, CAND2, ATP5PB, PTDSS1, GALM, SFXN2, MRPL1, USP5, MT-ND5, PTRHD1, ASH2L, HEBP1, RAB1B, SDHA, PSMD7, PSMC5, CTSB, AP2M1, TXNRD2, HSDL2, PPM1G, RIDA, ATAD3A, ATIC, ALDH4A1, QDPR, KARS1, COX4I1, PAPOLA, ATP5MG, ACP1, GCDH, STT3B, RPIA, AK3, PPIB, LRP1, GFM1, PCK2, PSMA5, MAT1A, AS3MT, HNRNPAB, HADH, HAO2, PSMD5, DHRS7, NDUFA2, PSMA6, FBP1, RNLS, ECI1, ECH1, HDDC3, ADH5, DNAJB11, CCDC102B, RPLP0, HDHD5, NCF1, NBAS, ASMTL, PDIA3, PARK7, AGL, MSN, SRP9, ANKFY1, PFN2, HSP90AA1, AGXT2, CCT2, LYPLAL1, HNRNPM, CRYZ, MT-ATP6, FN3K, PABPC1, EHHADH, CLTCL1, ATP5PF, CPT1A, KAT6A, PTRH2, HMGCS2, SMARCC2, SNRPB2, LGALS3, ATP6V1B2, GANC, DAP3, PNPT1, HBB, AHCY, CUL3, PHGDH, HSD17B10, SPCS3, GLO1, IDH1, SUCLG1, CBR1, ABCB7, RAB5A, CPOX, ADH1A, GSTK1, HKDC1, CLYBL, PDIA4, UQCRH, GBP7, GSN, HSD3B7, UQCR10, NANS, SARDH, RBBP5, ATP5PD, ABHD11, ZFR, ATP5PO, SEC24A, PDHX, HNMT, DARS2, LACTB2, GDI2, TP53I3, PEX1, GSR, GMPPB, ZNF598, MYO5A, THUMPD3, TPI1, NUCLEOLIN, PSMA2, LTA4H, SPCS2, MYH10, CRKL, GGT5, SOD2, GSPT1, ACAD11, MRPL58, DNAJA3, PARP3, SCRN3, HMOX1, ACSM3, DPYS, LMNA, VCL, HNRNPA2B1, CCZ1, CAPZB, SRP68, PDHA1, HSP90B1, RRBP1, ARHGAP35, PFKP, LASP1, SLC25A21, PPP1CC, VDAC2, MRPS25, HADHA, CIRBP, SUCLG2, CFL2, LBR, NOLC1, MRPL45, TBC1D9B, ANXA2, PLEKHA7, TOMM70, CHDH, AK4, HYOU1, CYB5R2, OARD1, MRPL18, TKFC, RPL11, GLRX, CALR, UBA52, SLC25A5, COPB1, PARS2, CAP1, ATP5MF, SMC3, ALDH8A1, SLC25A11, MCUR1, FTH1, AMACR, AIMP1, ECHDC2, AP1B1, EEF1A1, TRIM33, FGB, ACTR3, MRPS34, ATP5MJ, MRPS23, CREBBP, PLEK, HNRNPU, SLIRP, XDH, TOM1L2, TXN, PYGL, MMUT, NLN, BHMT, P4HB, IARS1, MOV10, GSS, COPE, HAO1, HPS5, ETFDH, DSTN, FASTKD4, FASN, TRNT1, FBXO6, CPT2, CTSD, GRK5, MSRA, UPB1, PHYH, ANXA5, GOT1, ABCD3, PRDX3, RFC4, RCC1, PPIA, INTS7, MRPL12, NLRX1, CYFIP1, PSMA4, PDXK, PMM2, NUCKS1, SIRT3, PTGR1, SLC12A4, PREP, RPSA, GCSH, SUGCT, SFXN1, ARF6, MLYCD, MARCO, ACAT2, PPCS, EIF3A, GPT2, SSB, DLD, OASL, SIRT5, ACOT8, RNPEP, ARHGDIA, U2SURP, NARS1, HARS1, NDUFB6, DNAJA2, FDXR, NUP153, PRKAR1A, ARPC3, CYCS, GPI, OGDH, BAZ1B, RPS17, ACSF3, CNBP, PSPC1, STIP1, BBOX1, ING5, SUPV3L1, MTHFD1, COX7C, MDH2, DHTKD1, UQCRC1, AGPAT3, BCKDHA, ESD, RAN, CAPZA1, ZRANB2, CTNNA1, HMGB3, ARHGAP5, OLA1, ALDH1A1, MRPL37, PSMB3, SCP2, GYS2, CYP2U1, SOD1, TALDO1, SAFB, TRMT10C, ACOX1, ACADL, NNT, SKP1, TST, SPTAN1, LARS2, EIF5B, CISD1, CLTC, CAPN1, ANXA7, NONO, ALDH2, ASS1, HSPA5, ENDOG, RPS15, THNSL1, PSMD6, ASPA, XPNPEP3, IVD, PLS3, XPO1, RBM6, ACTR2, PRDX1, NDUFS3, SLC4A1, HPGDS, SLC25A6, RTCB, HSPA4L, HSPA8, PCID2, COX6A1, CSRP1, PLA2G4A, EIF3B, PFKL, OXSM, F2, FAH, ACAA2, RAB18, AMDHD1, GAMT, NDUFA10, PDIA6, L2HGDH, RMDN2, AQP3, SLTM, EIF4G1, CASP3, PPM1B, VDAC1, HDGF, ACAT1, NDUFS6, MCEE, RPS20, PCBD1, AADAT, CORO1C, LYRM4, MRPL46, DDT, ACAD8, BDH2, AP1M1, RPS19, MRPS5, NPEPL1, HCLS1, PTGR3, XPNPEP1, ETFA, LRPPRC, NDUFV1, RSF1, NUP98, MTHFS, SEPTIN8, NUDT13, NDUFS1, RPL31, NUP205, HSPE1, GTPBP10, ATP5F1B, PTCD3, SLC25A22, RPS27A, ACOT4, FKBP4, THOP1, UMPS, GNMT, DHX15, ATP5IF1, CDC5L, VPS35, TKT, ACLY, AHCYL1, ALDOB, ACTR1A, IL4I1, ACAD9, MRPS22, PPA2, SIRT4, UQCRB, HMGB1, HSPA1A, PGM2, HSPA4, MED1, BPNT1, PGAM5, NIF3L1, CCT3, SLC25A20, MTARC1, AMT, NAMPT, NDUFB3, TIMM44, PITRM1, FBXO22, CANX, CS, D2HGDH, SLC25A3

Column: Table_5.xlsx-s_notvsp_down-Gene_name
Caption: according to their expression levels and acetylation levels (Figure 8A and Supplementary Tables 4, **5**)  Click here for additional data file
Genes (52): GSTO1, NCOR2, UGT1A1, NDUFAF7, COMTD1, FAHD1, ME1, LAP3, PC, IL18, RAB3IP, ECI2, ISCU, COCH, CYP4V2, GGACT, LDHA, ETNPPL, MIF, FDX1, BPHL, GBE1, GATB, TRAP1, VWA8, HSPA9, HSPD1, SLC25A25, CA5A, CMBL, MTHFD1L, DLAT, RMDN1, HIGD1A, GRPEL1, ACSS2, ACSF2, MIPEP, DDC, ACSS3, ACSL1, MTTP, SSBP1, SLC16A1, FAM185A, COX5A, CRIP2, SLC25A24, DMGDH, LDHD, IDH3A, GATM

Column: fvets-08-700669.nxml--Unnamed_4
Caption: Acox1, enriched in this cluster, and involved in fatty acid degradation (Figure 7 and **Table 2**)  Top 20 hub-proteins in PPI networkACLYALDH7A1ACAA1EHHADHECI2ACAD9ALDH2MTHFD1ACOX1ACSS1LLOC107053269OXCT1E1BTT4DLDPCCAACSF2DHTKD1MDH2KYAT3
Genes (16): ACSF2, ALDH2, ACAA1, PCCA, OXCT1, MDH2, DHTKD1, ACAD9, DLD, ACOX1, EHHADH, ACLY, ECI2, ALDH7A1, KYAT3, MTHFD1
